Source: Rummagene, which extracts columns of genes from supplementary tables. Genes are given as human symbols even where the study used another organism, and not in the table's order.

Genes (23): ATXN3L ATXN7L3 BAG2 CBX4 CCM2 COPS6 DCAF4L2 FBXL18 FBXO7 PIAS3 POMP PSMG1 RNF114 RNF138 RPS25 SH3RF2 TRIM27 UBAP1 UBE2K UBR7 UFL1 UFM1 VBP1
Column: mBio.00959-18.nxml--Comparison_and_protein
Caption: and cell junctions, and pathways previously described for LMP1 and LMP2A (Tables 3 and **4**)  Ubiquitination pathway proteins based on manual curationLMP1 vs pBabe: no inhibitorsVBP1CCDC50 (Ymer)BAG2THOC1 (HPR1)LMP2 versus pBabe: no inhibitorsRPS25SPG20 (Spartin)LMP1 versus pBabe: with inhibitorsDCAF4L2FBXL18FBXO7PSMG1SH3RF2TRIM27UBAP1UBE2KUBR7UFL1UFM1COPS6LMP2 vs pBabe: with inhibitorsATXN3LATXN7L3CBX4CCM2PIAS3POMPRNF114RNF138SDCBP (MDA-9)

Paper: PMC6016245
